Paper: PMC7305774
Gene lists read by software from the paper's tables and supplementary files (Rummagene). Names were converted to human gene symbols, whatever the organism studied; row order is not kept.

Column: peerj-08-9393-s003.docx-3-DEGs
Caption: of Shandong University, were considered as candidates for curative surgical resection (patients’ details in **Table S1**)  Supplementary Tables  Click here for additional data file
Genes (206): CRISP3, MDK, MMP9, DSG1, EPHX2, TPPP3, CNTFR, HMGA2, P3H1, NCCRP1, CST1, ADAMTS2, SLURP1, SPINK5, MYZAP, TFAP2B, MMP11, ENDOU, PTK6, COL10A1, SPRR2A, PAX9, TMPRSS11B, VAV3, TJP3, SPRR3, AQP3, IL18, KRT78, ADAM12, CRNN, CWH43, MSC, NRG2, MAB21L4, COL5A3, IFI30, PXDN, TMEM132A, CYP4F12, HOXB9, PMEPA1, MAL, SCARA5, TACSTD2, SAMD5, EMILIN1, C1QTNF7, MMP13, LOXL2, HAS3, EXPH5, CHL1, EVA1A, SLCO1B3, PLEKHG4B, FAIM2, FCGR3A, HMGCS2, HOXC9, CLIC3, TTYH3, LRFN2, EPS8L1, SLC25A21, SERPINH1, KRT84, FAM25A, NFE2L3, CYP3A5, C1QTNF6, NKX2-3, AIF1L, NHLH2, CPZ, KRTAP13-2, PPL, MFAP4, NMU, OTOP2, IGFL1, NICOL1, OTOP3, ZNF185, CA9, HOXB7, CSTA, PLA2G7, SLITRK5, TNC, EPGN, ZNF750, MMP12, VWA2, GPRIN1, IVL, MUC21, SOX11, IL11, CAB39L, MYEOV, PLAU, CCL11, MGLL, MFAP2, FSCN1, CRCT1, TMEM238L, SLC27A6, ZBED2, SPINK7, PAQR5, DCSTAMP, KLHL6, C6orf132, DEGS2, SOCS1, KRTAP3-3, S100A14, HOXD13, LAMC2, FAM3B, BBOX1, SPOCD1, SCEL, PRSS3, KRTAP13-1, ACER1, SDR16C5, ADAMDEC1, CLEC3B, CNFN, INHBA, COL4A6, FGFBP1, BARX2, GSTM5, C1orf116, FAM3D, MARCKSL1, GREM2, GDF10, KRT4, A2ML1, PITX1, DUOX1, ADAMTS14, MMP7, GBP6, CLDN17, TMEM154, THY1, DUOXA1, PITX2, BNIPL, SBSN, SCG2, ALS2CL, EMP1, KRT36, CRYBG2, MAOB, SLAMF8, TUBB3, MXD1, RHCG, P2RY2, EVPL, ATP6V1C2, MYBL2, TGM1, DPT, MPZ, GREM1, BICDL2, IL1RN, CTHRC1, CYSRT1, MICAL2, TTC9, LAMB4, MT4, TREM2, MMP1, GRHL1, CYP3A4, WNK4, UHRF1, PPEF1, CPXM1, COL3A1, LAMP5, ZNF469, TIMP1, TGM3, ACP3, RAET1E, ATP6V0A4, GYS2, C9orf152, VSIG10L, ADH7, TNFSF4, DBNDD1, SH3BGRL2, PCDH20
